Source: Rummagene, which extracts columns of genes from supplementary tables. Genes are given as human symbols even where the study used another organism, and not in the table's order.

Genes (20): NFKBIA RELA IL6 ICAM1 CXCL2 CD83 CXCL1 NFKB1 CXCL3 TIFA REL TNFAIP3 RELB STX11 PTGS2 CXCL8 TNF NFKB2 CCL20 BIRC3
Column: pone.0124338.s009.doc-0-Gene_ID
Caption: were found to be upregulated in IMP3 overexpressing Caki-1 cells (Fig 3A and 3B, **S6**)  NF-κB pathway genes identified in IMP3 overexpressed Caki-1 cells.(DOC)  Click here for additional data file

Paper: PMC4412497
